Paper: PMC11883402
Source: Rummagene, which extracts columns of genes from supplementary tables. Genes are given as human symbols even where the study used another organism, and not in the table's order.

Column: mmc4.xlsx-Supplementary_Table_1-Gene_ID; mmc4.xlsx-Supplementary_Table_2-Gene_ID
Genes (624): ECI1, GPI, ARHGDIG, COQ3, PPP2R1A, SLC25A38, ZNF623, WARS1, AGPAT3, MRPL41, C6, SLC25A15, SCARA5, SMTNL1, SFXN1, GDPD5, SLC29A4, GJC1, ZNF519, CRAT, SMG5, PPIG, MRPL44, PKM, MKS1, MRPL12, ZMAT1, MDH1, ACOT1, NCOA7, RAD1, ROBO1, MCRIP2, LRRK1, ANAPC13, CCNL2, LACTB, PCYT2, MTCH2, ANKRD11, UQCRC2, GREB1L, PPIF, HIBCH, RBM26, APEH, WLS, ARVCF, PEX19, CCDC14, WRN, MPHOSPH8, PLPP7, NDUFB9, MRPS33, ARMCX4, ATP1A4, RNF5, MSTN, HMBS, PGP, TEF, TIMM23, COXFA4, SRRM2, SLC16A3, COQ6, CACNG5, DECR1, TAF9, SULT1A1, PRADC1, ARID5A, NDUFAF3, FKBP3, JAKMIP3, NDUFB2, QDPR, CMC2, PPP2R3C, CFAP95, NDUFAF1, MRPS28, AIFM1, PRKACA, DESI1, MRPL4, MRPL46, GLG1, WIPI1, BCL6, RPL36A-HNRNPH2, NDUFS7, KCTD13, CCNL1, ATP5PO, COL4A2, TKT, C1QTNF3, TUBA8, TTLL5, UQCRQ, C15orf61, HDDC2, PARVB, SLC25A48, SLC25A11, MRPS16, GLT8D2, SPECC1L, DEXI, C2orf92, CHCHD10, PDLIM1, SUCLG1, SPRYD4, ETNPPL, GLRX5, NDUFA10, MTLN, GNG5, COX6C, ALDH1B1, SOX9, RAPGEF3, NDUFS3, CMC4, AKR7A2, UQCR10, MRPL34, CIBAR1, MPC1, MYL1, C7, DMAC2, ENDOG, AK3, ARHGAP32, RFTN1, ATP5F1B, USP6, DNAJC10, FAM162A, TOLLIP, CHCHD3, CALML6, CAPZB, CYCS, UCHL3, PRSS56, RTN4IP1, AIMP2, TMEM14C, PPP5C, C1QBP, ZNF273, TTC7B, VDAC1, CHTF8, NDUFA8, COL1A2, GUCD1, BCKDHA, NDUFB3, SLC25A45, MYH3, SDHAF4, KBTBD11, PLIN3, TGFBR3, MALSU1, MASP1, PDK2, ECI2, SNX3, RAB3A, NFS1, PTGES3L, STK25, CFAP58, RTL8C, COX4I1, SMIM30, NDUFB5, PLPP5, KIT, TIMM17A, MIPEP, AFG3L2, ATPAF1, NUDT15, NDUFA12, TNFRSF21, RALB, HDHD5, TNS2, VEGFB, TNFRSF4, METTL22, ATP5PF, NONO, IFRD2, BAG1, THSD7A, CX3CL1, STK32B, GOLGA8B, NDUFB10, ELL2, SLC25A23, GYG1, PSD3, SLC25A4, ECHS1, GGCT, UROC1, AUTS2, SNRNP200, MYPOP, CDK2AP1, AFF3, PDHB, SCP2, HNRNPA3, WDR75, VDAC3, PRRT2, FASTKD4, TNK2, SECISBP2, MRPS7, SNRNP70, COX8A, CYP4X1, RSKR, PCBD1, PTGR1, PGAM2, SLC25A3, DHRS11, ZBED1, HAX1, SLC25A27, PINK1, ZKSCAN4, NUDT8, SPDYE16, PDHA1, UCP2, ATP11C, PXDN, BOLA3, COL4A4, NDUFS2, CTNNBIP1, CHERP, AUH, ISCA1, ACO2, ACADS, CILP, NUDT16L1, GNAS, CCDC180, TECR, HIGD2A, LOC102724023, PHYH, HAGH, MECR, MANBA, HSPB6, ZNF441, ST3GAL1, OSGIN1, ASB2, NDUFB6, CETP, LMO1, NKIRAS2, ACTR1B, PLAGL1, MOCS2, SRSF3, ATP5F1A, MAP1B, CRLS1, NUDT21, ATXN10, VDAC2, PVALB, PRDX2, RILPL1, ARPC5L, FMO1, COX5A, UQCC2, COL4A1, USP36, STX16, BCKDK, RITA1, ERAL1, AKR1B1, TMEM126A, SCCPDH, PXMP2, GOT1, APLNR, IARS2, CTDNEP1, FAH, MICOS10, CLPP, COQ2, MACROD1, ZNF397, APOO, NPIPA6, MADCAM1, LMOD1, PPA1, TSPYL4, CDK16, PNCK, LDHD, ACE, OGDH, LYPLA1, RPP25L, IGFBP2, PEBP1, TPM3, COL3A1, PGAP6, COX7C, MRPL16, CMA1, UBE2S, KAT2A, MYH8, BAK1, DMAC1, ACOT2, BBC3, LPAR6, CNNM3, COQ10A, ZC3H11A, COQ9, IMMT, SCUBE1, SNCB, RPUSD3, MRPL39, POLDIP2, MRPS24, SRSF5, IVD, COX6A2, CIAO2A, COL5A1, MAP1LC3B, TACO1, CA14, ERBB3, ATP5MC3, MICU2, ABI3BP, POFUT2, HDC, SDHA, MTFR1L, ATP5MC1, NOXA1, NFIC, TIMMDC1, ADAMTS7, GOLGA8N, UQCRH, DLST, FOXRED1, COX5B, MDC1, MRPS9, SRRM1, EHBP1L1, TIMM21, ETFA, MYL5, HIGD1A, PHACTR1, GALK2, ISCU, WDR62, TTC23, CHCHD2, SGSM2, PEPD, ACY1, NDUFC1, UCP3, HIBADH, ARHGAP35, COL6A3, COQ5, GHITM, IDH3A, NDUFS8, MRPS11, NDUFV1, CISD1, TMEM143, GSTK1, GOT2, ANKRD37, UROS, TRMT61B, SYNGR1, UBL7, SDR39U1, PXYLP1, POPDC2, NDUFAF5, PGK1, IDH2, LAP3, ADAMTS1, PCBP1, SPG21, POLE, TPI1, HSF4, KLHDC2, COL7A1, TMEM230, HCCS, PTGFR, ADK, S100A1, SEC63, HDAC6, CPSF6, TCF15, NDUFB8, PDGFA, UQCRFS1, CKMT2, TRAP1, MFF, MRPS18B, ECH1, ZNF335, GNG10, PEG10, WSB2, UQCRB, COX7B, SIRT3, SNRNP25, MTFP1, NCOA5, MRPL13, WDTC1, SLCO2B1, CA12, ITGB1BP2, VWA5A, CHP1, SUCLA2, RBM6, PNN, MTX2, SPARC, MINDY3, RBM5, RELN, GSTZ1, XPNPEP2, RBM39, PRDX3, OXA1L, COX10, THAP4, NNAT, PAIP2, UQCRC1, TPMT, GNPDA1, AHCY, PSMD14, RASL10B, SLC18B1, FNDC5, NPTX1, ATP5PD, EEF1A2, CBR1, GRHPR, MRPL15, DNASE1, KIAA1191, DUSP13B, ATP5F1C, SH3KBP1, ZMYND8, HPGD, DNPH1, PHF24, PRDX6, SNRPN, GSTM4, REEP2, EIPR1, HADHB, FH, MRPS27, MS4A2, B3GALT1, MRPL2, LAS1L, PXN, CTSG, L3MBTL1, EXOC3L1, KGD4, FLAD1, ESRRA, COLEC12, PER2, TAPBPL, F8A1, HDHD2, SDHB, ABCB7, EIF2B3, MKKS, PPA2, PADI2, PLEKHB1, EMC4, MB, CBX2, MAGI2, PTGES2, RHEX, ATXN2L, MDH2, CS, FAHD1, UQCR11, GAREM2, SKIL, LAMB1, ATG4D, OPA3, WDR77, NDUFA9, NT5M, PANX2, MAPKBP1, CPA3, TUFM, SDHC, NFRKB, LPA, VASH1, CCDC3, NPIPA1, NDUFAB1, ECSIT, NDUFV2, OBSL1, GLRB, NDUFB4, LDHB, COPS7A, DERA, MRPS23, SFPQ, SIRT2, MYL3, ACAA1, ACADVL, MRPL10, LRRC55, ATP6V1D, DCLK1, MXRA5, PDSS1, RAPGEFL1, EMC6, YBX1, MPC2, FDX1, NT5DC1, ACOT6, MRPL37, RGN, MCUR1, TRPT1, LGI4, RAMP1, NDUFAF4, FBP2, ATP5PB, ATP5MG, PLCE1, NME9, PSMF1, LUC7L3, MICAL2, CYC1, SLC40A1, FN1, ZNF442, PITPNM1, VPS53, SDSL, NDUFS4, GCSH, MLX, TMEM11, ATPAF2

Column: mmc4.xlsx-Supplementary_Table_1-Gene_name; mmc4.xlsx-Supplementary_Table_2-Gene_name
Genes (645): HSF4, COL5A1, KAT2A, LAS1L, APOO, GALK2, MKS1, S100A1, UCP2, GGCT, MT-ND3, BOLA3, YBX1, PSMD14, GSTM4, MT-CO3, COX7B, MLX, MRPS18B, MRPL44, COX5A, ANAPC13, ERAL1, CPSF6, PANX2, NONO, ACY1, LPA, TEF, AFF3, PLEKHM1, COQ10A, GYG1, HCCS, NDUFA10, ETFA, ARHGDIG, MTLN, ZC3H11A, LMO1, COL3A1, PDK2, MACROD1, NDUFAF3, SLC16A3, AK3, LACTB, LRRK1, TNFRSF4, AUTS2, MYH8, PVALB, TRMT61B, REEP2, MECR, NFRKB, MRPL15, MRPL39, SPECC1L, UBL7, KCTD13, HIBADH, FAH, ACE, PPIG, CMC2, FOXRED1, PNCK, HDHD5, SDHA, HDDC2, ATP11C, L3MBTL1, ATP5PB, NDUFS7, UROS, SLC25A48, ZMYND8, COXFA4, ADK, MRPS7, PITPNM1, PGK1, CBX2, WDR75, MPHOSPH8, MFF, MRPL2, COPS7A, AKR1B1, PTGR1, ZNF397, CCNL1, CCNL2, PSMF1, PXDN, PRDX2, GSTZ1, CA12, ZNF335, ANKRD37, MAP1B, CHCHD3, MRPL16, CCDC125, SLC18B1, TECR, CDK2AP1, STK32B, SECISBP2, PCYT2, METTL22, ARMCX4, PSD3, CETP, COL4A4, ETNPPL, PPA2, TIMM17A, NDUFS4, MRPS11, DHRS11, NOXA1, PEG10, LDHB, UCHL3, UQCRFS1, TMEM143, PLAGL1, NDUFAF1, SLC40A1, NDUFB2, NNAT, EIF2B3, ECI1, NDUFB5, HMBS, BCKDK, NDUFB10, MYL3, SH3KBP1, C6orf136, CX3CL1, MRPS23, CNNM3, PXN, LDHD, EMC4, IVD, HSPB6, RASL10B, FH, BAK1, ARHGAP32, OBSL1, GDPD5, CILP, LAP3, NCOA5, ALDH1B1, QDPR, COX6C, ATPAF2, AGPAT3, TAPBPL, ATG4D, MT-CYB, GJC1, MTX2, SIRT2, MB, PLCE1, NME9, TRAP1, NDUFA9, ECI2, HDC, RITA1, IMMT, GHITM, NDUFS8, RTN4IP1, RNF5, PEPD, SLC25A4, CIAO2A, DNAJC10, MUC20, C7, VDAC2, SLC29A4, CHCHD10, GNG10, RBM6, FLAD1, MRPL34, DNPH1, NT5M, CFAP95, ATP5PD, SCCPDH, CRLS1, GCSH, MRPL46, MAGI2, RPUSD3, XPNPEP2, C6, SCARA5, SEC63, MICU2, SNX3, AUH, ZMAT1, SFPQ, GOLGA8B, UQCR10, KGD4, MIPEP, NDUFAF5, WLS, PNN, SCP2, SGSM2, GUCD1, ZKSCAN4, GREB1L, SUCLG1, COLEC12, ATP5MC1, NDUFC1, AFG3L2, ARHGAP35, RELN, WDR62, ASB2, CCDC3, EEF1A2, ATPAF1, MDC1, CALML6, ATXN2L, FITM1, TSPYL4, RBM5, COX7C, COQ9, NUDT16L1, TACO1, DOC2B, LUC7L3, MADCAM1, TCF15, IGFBP2, NOMO1, TTC23, TAF9, MCRIP2, SDCCAG8, CTNNBIP1, AKR7A2, TPI1, TTLL5, MYL5, PDGFA, MSTN, PPP2R1A, UQCRC1, C1QBP, VASH1, ZNF623, WRN, TMEM126A, GOLGA8N, HADHB, MT-ND4, PDLIM1, PLPP7, EIPR1, GPI, COL7A1, FKBP3, COQ6, PLIN3, ATP5PO, MICOS10, SDHAF4, MT-CO1, PRSS56, SPARC, NDUFV2, UQCRH, APEH, BAG1, CPA3, PADI2, PKM, KIAA1191, NDUFS2, SOX9, MT-ND1, CIBAR1, NUDT8, COL4A2, NDUFAB1, VPS53, ARPC5L, GNAS, DEXI, WARS1, HDHD2, RSKR, FASTKD4, DMAC2, ISCU, DNASE1, PPIF, OPA3, POLDIP2, DCLK1, NDUFS3, HAX1, OSGIN1, WDR77, COL6A3, SUCLA2, SNRNP70, COQ3, EHBP1L1, RPL36A-HNRNPH2, ABCB7, TKT, ATP5MG, SCUBE1, SLCO2B1, ACTR1B, SNRNP200, B3GALT1, RGN, MDH2, UQCC2, PHYH, CFAP58, UQCRQ, SLC25A15, KIT, TNK2, IDH3A, CDK16, DECR1, PEBP1, F8A1, MS4A2, USP6, VWA5A, ELL2, ABI3BP, NUDT21, PTGFR, SULT1A1, SDR39U1, CA14, PHF24, GAREM2, C2orf92, TIMMDC1, MOCS2, PPP2R3C, VEGFB, CHCHD2, SRSF5, MRPL37, SRRM1, FAHD1, ECH1, MRPS28, POFUT2, CCDC14, ATP6V1D, FMO1, DESI1, ATP1A4, PRRT2, OGDH, MCUR1, PER2, MYPOP, PRDX3, HIGD1A, SDSL, NDUFA12, ARVCF, COX5B, RPP25L, CMA1, SNRPN, COX4I1, FNDC5, ESRRA, NDUFA8, PARVB, ANKRD11, NT5DC1, CTDNEP1, IDH2, GLRX5, CCL18, NDUFB9, THSD7A, CHP1, TOLLIP, CYCS, HAGH, SPG21, HNRNPA3, TMEM230, LRRC55, RAD1, RBM26, ACOT2, C15orf61, UCP3, SYNGR1, NDUFA3, WIPI1, RAPGEF3, MRPS33, MT-CO2, BBC3, SRSF3, LGI4, MTFP1, CAPZB, THAP4, ACOT6, FBP2, MT-ND2, PLPP5, CHERP, C1QTNF3, ACADVL, PRKACA, RBM39, SLC25A3, MRPL13, COX8A, TGFBR3, MDH1, PHACTR1, PDSS1, SLC25A38, SMG5, PRDX6, ZNF519, PPP5C, ITGB1BP2, ST3GAL1, KBTBD11, RPH3AL, COX6A2, CISD1, MYH3, GSTK1, PCBD1, TUBA8, RHEX, COL1A2, FAM162A, APLNR, AIFM1, WDTC1, CYC1, CKMT2, CACNG5, MT-ND6, MALSU1, VDAC3, ROBO1, NKIRAS2, CS, MRPS24, CRAT, ACADS, RALB, KLHDC2, PDHB, LYPLA1, ZNF273, SFXN1, MANBA, ACOT1, TIMM23, MKKS, UBE2S, SLC25A23, PCBP1, UQCRC2, PXYLP1, TTC7B, NPIPA1, ZNF441, CHTF8, PLEKHB1, COX10, PEX19, ATP5MC3, SDHC, BCL6, CYP4X1, GNPDA1, ADAMTS7, SPDYE16, OXA1L, CTSG, ATP5F1A, UQCR11, POLE, IARS2, DLST, ENDOG, GOT2, RAB3A, TIMM21, CCDC180, MXRA5, ACAA1, GLRB, MRPS27, COL4A1, ECHS1, MRPL10, MAP1LC3B, PAIP2, HPGD, ATP5PF, ERBB3, GNG5, SLC25A45, USP36, PGAP6, NDUFB8, NDUFB3, MRPL12, PGP, PGAM2, STX16, CLPP, SMTNL1, RTL8C, COQ5, CMC4, UROC1, ATP5F1C, TUFM, ECSIT, ZNF442, LPAR6, MRPL41, CLIC1, SLC25A11, ISCA1, NUDT15, GLG1, NDUFB4, SNRNP25, COQ2, MINDY3, DMAC1, PINK1, GLT8D2, SNCB, RAPGEFL1, TPM3, AIMP2, EMC6, GRHPR, SMIM30, PTGES3L, TRPT1, MTCH2, CBR1, POPDC2, NDUFB6, NPTX1, MASP1, TMEM14C, NFS1, MYL1, EXOC3L1, VDAC1, ZBED1, LMOD1, HDAC6, RFTN1, BCKDHA, DERA, PRADC1, JAKMIP3, SLC25A27, TPMT, WSB2, ATP5F1B, MICAL2, MPC1, FN1, ADAMTS1, MRPS9, MAPKBP1, RILPL1, FDX1, ATXN10, ACO2, UQCRB, SOD2, NCOA7, HIGD2A, STK25, IFRD2, SIRT3, SRRM2, SDHB, LAMB1, ARID5A, MRPS16, PTGES2, NDUFV1, MTFR1L, TNFRSF21, MT-ATP6, TMEM11, AHCY, PDHA1, SKIL, SPRYD4, NFIC, MPC2, TNS2, HIBCH, NDUFAF4, MRPS12, GOT1, PXMP2, PPA1, MRPL4, RAMP1

Column: mmc4.xlsx-Supplementary_Table_3-Gene_ID
Genes (15): KIAA1191, CNNM3, FN1, WDTC1, SLC25A38, UROC1, SRSF3, ZBED1, LPA, GNG10, SLCO2B1, SKIL, CHERP, ST3GAL1, ARHGAP35

Column: mmc4.xlsx-Supplementary_Table_3-Gene_name
Genes (16): SLCO2B1, SKIL, NOMO1, KIAA1191, UROC1, SRSF3, SLC25A38, WDTC1, CHERP, FN1, GNG10, ST3GAL1, LPA, CNNM3, ARHGAP35, ZBED1

Column: mmc4.xlsx-Supplementary_Table_4-Gene_ID
Genes (78): STK32B, SRRM1, TKT, C6, ZNF519, CX3CL1, PSD3, NUDT21, NUDT16L1, FMO1, HAGH, SCARA5, VWA5A, NCOA7, COL4A4, CPSF6, FN1, PTGFR, TAPBPL, AGPAT3, MKS1, TOLLIP, MCRIP2, WRN, SLC29A4, DNAJC10, CTSG, SLC18B1, THSD7A, CMA1, XPNPEP2, CILP, C1QTNF3, WLS, RELN, COL1A2, SULT1A1, PXYLP1, SLC40A1, CPA3, TCF15, OSGIN1, ARHGAP32, COL6A3, TTC7B, SCUBE1, ZKSCAN4, HPGD, GDPD5, RHEX, KIT, ROBO1, CHCHD10, TSPYL4, HDC, ARHGDIG, REEP2, PCYT2, DCLK1, ATP11C, TGFBR3, C7, CETP, PANX2, COLEC12, SMG5, TTLL5, MS4A2, PLPP7, PLAGL1, ABI3BP, CA12, GLT8D2, GREB1L, MADCAM1, SNRNP200, PHF24, NONO

Column: mmc4.xlsx-Supplementary_Table_4-Gene_name
Genes (79): HDC, HPGD, NUDT21, COL4A4, MCRIP2, TGFBR3, PANX2, NCOA7, C6, WLS, CHCHD10, SLC40A1, SULT1A1, VWA5A, ARHGDIG, MKS1, CTSG, CILP, THSD7A, C1QTNF3, ARHGAP32, PLAGL1, SLC18B1, PHF24, CA12, ROBO1, NONO, STK32B, C7, CETP, WRN, PXYLP1, PLPP7, CX3CL1, ZKSCAN4, TSPYL4, CCL18, RHEX, RELN, ABI3BP, SRRM1, AGPAT3, SMG5, DNAJC10, TOLLIP, NUDT16L1, ATP11C, GLT8D2, SCARA5, DCLK1, TKT, PSD3, SCUBE1, TCF15, TTLL5, SLC29A4, COL6A3, COL1A2, PTGFR, OSGIN1, TTC7B, ZNF519, SNRNP200, CPA3, MS4A2, MADCAM1, XPNPEP2, GDPD5, PCYT2, TAPBPL, KIT, GREB1L, FMO1, CMA1, COLEC12, HAGH, FN1, REEP2, CPSF6
